Source: Rummagene, which extracts columns of genes from supplementary tables. Genes are given as human symbols even where the study used another organism, and not in the table's order.

Genes (8): ADCY7, ALDH1A1, BTN3A1, CD3G, DOCK8, GNLY, SLFN11, ST8SIA4
Column: Table_1.xls-Table_S4-Supplementary_Table_4_The_primer_sequences_of_eight_genes
Caption: subsequent analyses. The baseline clinical characteristics of TCGA, IMvigor210, GSE13507 cohorts were detailed in **Tables S1–3**  Click here for additional data file

Genes (33): ADCY7, ALDH1A1, APOBEC3G, ATP2A3, BTN3A1, CD247, CD3D, CD3G, CD96, CIITA, DOCK8, FGR, FKBP5, GBP4, GMFG, GNLY, HEY1, HLA-DMA, HLA-E, HLA-F, IRF1, LCK, LGALS9, PSMB10, PTGER4, PTK2B, SEL1L3, SLAMF7, SLFN11, SP140, ST8SIA4, UBA7, ZAP70
Column: Table_1.xls-Table_S5-Supplementary_Table_5_34_prognosis-related_genes_which_screened_from_all_259_TILRGs_by_the_univariate_Cox_regression_analysis_of_OS
Caption: subsequent analyses. The baseline clinical characteristics of TCGA, IMvigor210, GSE13507 cohorts were detailed in **Tables S1–3**  Click here for additional data file

Paper: PMC9540212
